Source: Rummagene, which extracts columns of genes from supplementary tables. Genes are given as human symbols even where the study used another organism, and not in the table's order.

Genes (7): ACSL4 FTH1 GPX4 LPCAT3 NCOA4 SLC38A1 TFRC
Column: 10753_2025_2419_MOESM1_ESM.docx-0-Name

Genes (10): ACSL4 FTH1 GPX4 HSPA8 LAMP1 LAMP2 LPCAT3 NCOA4 SLC38A1 TFRC
Column: 10753_2025_2419_MOESM1_ESM.docx-1-Name

Paper: PMC12830472
